Source: Rummagene, which extracts columns of genes from supplementary tables. Genes are given as human symbols even where the study used another organism, and not in the table's order.

Genes (8): CDO1, CTH, CYP7A1, ABCB11, GCLC, CSAD, CBS, BAAT
Column: skae347_suppl_supplementary_materials.docx-1-Gene_name

Paper: PMC11631192
